Paper: PMC10995280
Gene lists read by software from the paper's tables and supplementary files (Rummagene). Names were converted to human gene symbols, whatever the organism studied; row order is not kept.

Column: Table1.XLS-Table_S1-Unnamed_1; Table1.XLS-Table_S2-Unnamed_1; Table1.XLS-Table_S3-Unnamed_1; Table1.XLS-Table_S4-Unnamed_1; Table1.XLS-Table_S6-Unnamed_1; and 5 more
Genes (22): CCL2, CCL27, CCL5, CCL7, CSF1, CSF3, CXCL9, HGF, IL10, IL13, IL17A, IL18, IL2, IL4, IL5, IL6, IL7, IL9, KITLG, MIF, TNFSF10, VEGFA
